Paper: PMC7586245
Gene lists read by software from the paper's tables and supplementary files (Rummagene). Names were converted to human gene symbols, whatever the organism studied; row order is not kept.

Column: main.nxml--Unnamed_0
Caption: both MAP1/LC3B and WIPI1 were statistically significant with p-value <0.05 using the Student's t-test (**Table 2**)  Autophagy gene expressionATG genesATG14ATG9ABECN1LAMP1MAP1LC3BSQSTM1WIPI1LIG CM CasesHIG CM Cases
Genes (7): ATG14, ATG9A, BECN1, LAMP1, MAP1LC3B, SQSTM1, WIPI1
